Gene lists read by software from the paper's tables and supplementary files (Rummagene). Names were converted to human gene symbols, whatever the organism studied; row order is not kept.

Genes (12): ZHX2, HDAC9, XIAP, TOP1, ALK, IGF1R, GC, TUBB1, EGFR, MAP2K7, MDM2, CDK4
Column: fgene-11-00273.nxml--Target
Caption: three genes between the sensitive cell lines and the resistant ones were shown in **Table 3**  Expressional differences of HSD17B4, ACAA1, and PXMP4 between NSCLC cell lines with different anti-cancer drug sensitivityHSP90IGF1RABLMEKEGFRTOP1GCXIAPMDM2TUBB1HDACCDK4c-METRAFRTKALKFGFR

Paper: PMC7103649
